Paper: PMC6966109 (part 2 of 2)
Source: Rummagene, which extracts columns of genes from supplementary tables. Genes are given as human symbols even where the study used another organism, and not in the table's order.

Column: Supplementary_Data1.xlsx-down_regulation-Unnamed_15
Caption: identified, of which 1,074 were upregulated and 451 were downregulated following treatment with WNT10B (**Table SI**)  Supporting Data
Genes (464): PRKAR1B NDUFB6 NUPR1 DDX54 POLR2I TSR3 IGFBP2 RPS15 UBE2S PIERCE1 PHB2 MEA1 TXNL4A ETV2 PLPPR3 RPL36 MRPL14 PRELID1 COMMD1 RADIL FAM180B CBR3 VPS28 TPGS1 KLHL35 RAC3 MRPL41 BOP1 ARL6IP4 ZNF358 CD320 RPL28 NPW GADD45GIP1 PHLDA3 RPL23A CCDC106 ALKBH7 MACROD1 TIMM13 NDUFAF8 LAGE3 GJC2 KLHL41 PTRHD1 CITED1 SPACDR SATL1 TMEM191B CLEC3B ATP5F1D COX4I1 CLTB EDF1 EVA1B PHLDA2 CCDC73 RPS16 PTRH1 RPL35 MFAP2 FAM174C ELOB METRN GLIPR2 NCBP2AS2 LOC728392 UBE3D LSM3 RPL18 TMEM147 RPL21 SLIRP PEX39 PTMS ISOC2 ATP5MK C2orf81 HSPB1 TAS2R20 DPM3 CITED4 CTU1 SVBP CDC26 RPS27A SLC5A5 PRDX5 PDPN RWDD1 C1orf122 ASGR1 SMIM29 TNNT1 BBLN C1QTNF4 B3GAT2 EEF1D ZNF444 PXMP2 MDP1 RPL11 RPS25 UBXN6 PIEZO1 NME3 TXNRD2 BRMS1 ZNF581 CST3 MZT2B TRIR CCDC167 RPL29 WFDC3 RPS13 PYCARD NICOL1 RPS2 HINT2 NDUFS8 NDUFB11 PLAC9 EPHA1 S100A13 ZNF688 RPS9 DNLZ NKAPL INAFM1 GUK1 ARHGEF39 SSNA1 ATP5PD TMEM160 FGF14 UBA52 RPP21 ASPSCR1 FBXO2 NAPSA DYNLT1 FLT3LG RPP25L NTSR1 MRPL11 MGMT NPDC1 TMSB10 LAMTOR4 NEFL ANXA2R ELANE REX1BD SMIM26 TMUB1 NOP53 C16orf95 RPS26 ACOX2 NDUFB7 GNPTG SARNP TSPO NUDT1 COMMD6 ACKR4 NEDD8 PMM1 B3GALT4 COMMD4 NRG4 LAMTOR1 IFI27L2 TMA7 NAT14 RPL3 ZNF775 DDAH2 SOCS1 RAMP2 TUBA8 RPS7 CDKN2A SCAND1 ENDOG EXOSC4 ANAPC11 FAM229A NMB RCN3 DCXR PSPN COXFA4L2 CCDC184 RPL13A CLMB DGCR6L FAM162B EIF4EBP1 RPL4 CASKIN1 RPL8 PDZD7 ISG15 RPL12 TMEM240 LBHD1 BBC3 RPS20 SAA1 CPSF4L CHLSN CLEC11A SNRPB ANTKMT DEXI NME2 AURKAIP1 NFKBIL1 RAB4B CTXN1 MIF CUEDC2 ASPHD1 CDKN1C DGUOK RPS19 RPS10 RPS12 RPL18A AKNAD1 NOSIP CRIP2 AP2S1 CORT TPPP3 LRRN4CL FNDC5 GNG11 UQCR11 CD99 PPP1R14B FBXL15 WLS RSPH9 SIX2 CPSF1 RAB34 RTP5 SIVA1 SELENOH UBL5 ZNF771 INHBB ETFB AK8 ZNF428 RPL10A PTGDR2 RPS3A FKBPL BLVRA DTYMK CAPN12 TPT1 POLE4 RPL17 TNNT3 KHDC1 VEGFB LSM4 PHTF1 ANKRD11 PABPC1 ZNF593 NUDT7 TRAPPC5 CCR10 PTPRN ENKD1 DNPH1 CRABP2 COPZ2 FGFR4 ARF5 RPL41 CEMP1 IFI6 SMDT1 GALNT16 PACSIN3 GAMT DPCD CHCHD1 BAD PDLIM2 MPST SSR4 BOLA2B GNB1L FDX2 COP1 MANF ANG MUC5B MRPL23 TNFSF12 GPC3 ECI1 CIMIP2A PMF1 A1BG CYP4B1 MXD3 RPL32 RRAD NXF1 MRPL54 UBXN1 HCFC1R1 NPC2 CAVIN3 ANKS1B TSPAN10 RPL9 RPL24 NSMCE1 USE1 RPL7 PCSK1N HABP4 RPL13 HIGD2A PGLS DRAP1 RPS21 MCRIP1 OPN1SW S100A4 OXLD1 SELENOM CFD PNKD BGLAP PSMB3 ZNHIT1 GPX4 THAP4 PTTG1 GPX1 EMC7 TIMP1 UCN ERICH2 BOLA1 SREBF1 COX6A1 MGAT4B DPH7 SAP30 RGS10 USP50 RPLP2 IFITM10 ZP1 MTLN TRAPPC6A PLEKHO1 FBL CTSK RGCC JTB ZGLP1 MYL6B ATR NEDD8-MDP1 TRADD CBX5 NPIPB15 PHPT1 JOSD2 ADISSP URGCP-MRPS24 RPL34 C12orf57 DTNBP1 RPL30 S100A10 TUFM MPG RPS5 RPS8 IGFBP6 LRRC75A SDHAF1 INKA1 ERI3 MIEN1 RPS19BP1 NHLRC4 TMEM158 RABAC1 PUSL1 RPL39 TMEM221 TPM2 HDDC3 NENF INTS11 DYNLT2B COPS9 CCDC107 MAD1L1 CCDC85B CHCHD5 C15orf61 GP1BB RPS11 C1QL1 IL15 LAMTOR5 SRRM5 DBP PPP1R3F POMP POMC DAPK3 YJU2 PITX3 RBX1 NDUFA11 PFDN4 POLD4 CFDP1 NDUFB2 NVL RRAS CLTA UCKL1 DGCR6 VAMP5 TAF10 RAMP1 MICOS10-NBL1 TMSB4X BACC1 MCM7 MMP24OS COX7A1 THAP3 ZNF784 UGGT2 SNRPD2 RBMX2 WDR83OS RPS14 RNASET2 SMCO4 NPFF PSMG2 HSPA8 DTNB GSTO1

Column: Supplementary_Data1.xlsx-up_regulation-AccID
Caption: identified, of which 1,074 were upregulated and 451 were downregulated following treatment with WNT10B (**Table SI**)  Supporting Data
Genes (1069): MXRA5 POLK PAK2 GOLGA4 FBN1 MSH3 OXR1 FLYWCH1 NAA16 ITGA4 MSMP QRSL1 ZBED6 UBE3C EDRF1 POLR1A GTF2I GLCE SLC30A4 MAGED1 PTAR1 CYP7B1 NPIPB4 ZNF765 ATRX ODR4 STRIP2 ZNF417 NBPF12 ZC3H11A SLC71A2 RADX TAOK1 REV3L RAPGEFL1 RIMOC1 ARFIP1 SORD RAI1 SRGAP1 ABAT APC GLS2 KDM1B SRGAP2B JAM3 BMPR1A ZNF426 TTF2 EBLN2 SIMC1 ITGA2 TMEM181 MARK2 CLEC16A RCOR1 ZNF225 HIVEP2 VPS13A BBS9 PPM1L ZSCAN23 ZFHX4 IPO9 ATM ZNF570 ID4 LDLRAD3 AKAP7 SLC30A6 PRKCE HSPA4L ADAMTSL4 CFAP126 FAT1 TRIM56 IQGAP3 DOCK11 SPDYE5 FUBP3 CD37 BBX FBXL13 GPR157 MATR3 POLR3F EP400 FRAS1 ATP9B DDHD2 HERC1 NFIA RNF213 GOLGA8Q CCDC186 ZNF292 PKN2 RNF150 IMPG1 KDM7A PSD3 SPIDR PODN ABCC2 RHOT1 ARID1B H3-7 SYNGAP1 ARIH1 TIAM2 UBIAD1 IL1RAP HGSNAT WWC2 ZNF454 TRAPPC10 HAS2 TLR6 CCR7 KIF20B FOSB ZNF141 SETBP1 TNKS2 POLR2A WDFY2 CHD3 KMT2D SPATS2 AHR CDC14A RORB PPP4R2 LAMA2 ZBTB26 HERC3 LCOR ATP11A RNF169 RNF11 DYNLT4 TPCN2 PALM2AKAP2 LONP2 BCL6 PLEKHA1 PPP2R5A FOXK2 MINK1 KIF1B DNAJC3 MAGI3 GGNBP2 NKTR TBC1D1 SAMD15 MMP16 SACS MLLT6 DNAH11 ZNF70 CA5B TAF1 TREH UBAP1 CEP97 ENPP1 SPTLC3 ANKRD36 GUCY1A2 CEP126 C15orf62 RIF1 RABGAP1 USP25 UNC5B KCNIP4 CHD6 TTC21B CNTLN ANTXR1 TBC1D15 RHOBTB3 GAN LRP1 CPEB2 DDX46 PROSER3 WDR44 SLFN5 ATP11B NLGN1 SNED1 RNF2 CSPP1 KIAA0586 ADIPOR2 RALGAPB KIF2A AP4E1 SULT1B1 RBM12B EEA1 ZNF778 PGAM2 MDN1 TPCN1 RASSF3 SLC7A2 LUZP1 SP4 GPATCH2L ANKRD52 TMEM154 FMNL2 CNOT6 ERV3-1 WDFY3 EHBP1 IFT74 PAFAH1B1 SLFN13 TNKS SPIN1 CMIP MAP1B MAP3K20 MGA PCNX1 ZNF699 ZNF791 JAK2 USP8 COL5A1 FNBP1L CEMIP RARA FOXL2NB MTR IPO11 FBXW8 RBM10 CLDN18 CSMD2 FITM2 ZBTB16 SPON1 GALNT10 DIP2A MBNL2 XPO4 NPAS2 PMS1 AKAP11 PHF8 DCAF6 MSH6 ACSS3 SF3B3 SPECC1 OSMR IRAK3 INPP5F KMT2E KDM5A COG6 TCF12 RPS6KB1 CACNA1C SCN8A MEIS1 DCDC2B FBXL7 MLXIP RBP5 TMEM167B XRN1 NCR3LG1 MSRB3 IARS2 MT-ATP8 KIRREL1 TRAK1 EGFR MYSM1 IFT56 DLAT ATP8B2 DLG3 RB1 SH3BP2 ARHGAP5 INVS PRRC2B SEMA3F RBM5 SENP6 FLG ALPK1 HOMER1 TNRC6B PLCXD3 KCNQ3 DYNLT2 PCYT1A SGIP1 PEAK1 SLAMF8 CDKAL1 TNPO1 ITGB3 FAM114A1 NAV1 ZNF484 KCNRG USP37 RAB40C UGCG MIGA1 FARP2 EME2 UNC13B ATP6V0A1 ABHD2 UBXN7 KIF23 RNF125 UHRF1 PPFIA1 ZNF611 GCNT4 RCAN3 SON FNIP2 GATAD2A ZMIZ1 UGGT1 PRRC2A SPAG17 UBE4B TRIM24 SLC9A8 ARID2 NNT ITPR3 HSD17B12 ATRN PDXDC1 NR2F2 ADARB1 PTPRG UBR3 TCF7L1 ARHGAP23 P2RY1 TTBK2 VCAN AKAP12 ZSWIM6 MSI2 CHD7 KSR1 ANKRD50 GPC6 CSNK2A3 PHF7 FBXO48 NR2C2 TMOD3 PCDHGB3 SLC30A9 NEO1 CNST GFM1 MLLT10 ARFGEF2 MAPK8IP3 SLC26A1 SGSM2 PLCD4 MBNL1 TAB2 OR2A1 NEK7 ZBED3 KAT6B CUX1 USF3 MPDZ PPP2R3A ZNF717 DNAJC5 ANKRD12 VEZT DZIP3 PRG4 TLR3 NBPF8 SASH1 AP2B1 TTLL5 IGF2R CLSTN2 GPHN TNC COL18A1 MON2 XYLB ERC1 BMP2K CARF EPN2 RBMS3 TLR4 SARM1 RFFL PLAGL2 CYB5R5 HIF1A EIF2AK2 ABCC1 BLTP1 PHLDB1 SENP2 KAT6A INSRR TICRR INSYN2B JARID2 GHR ZNF284 ATG16L1 NFATC2IP CFLAR NFKBIZ UMAD1 FAM20B RXRA PLCG1 MEGF8 PDE5A JMY SPATA31H1 PTPRF PDE4DIP CHD2 SYT1 UBXN2B MAPK14 ERCC4 CADM3 CBL CSRNP3 MINAR1 ZNF597 MYLIP SLC8A1 CLMP PRKCA KIF27 ITCH BMPR2 ZNF623 GSTCD VPS13D ZC3HAV1L INPP4B RFX7 PVR ZNF41 AMER1 DAAM2 PPTC7 AGO2 PFKM MT-ND5 CAPZA1 ABL1 GANC CARMIL1 VMAC PSMB7 SPTBN1 DICER1 ANKRD42 ANO3 APLP2 PTBP1 TNS2 UBN2 FNDC3B NFATC3 PCCA FGFR3 CLCN5 DHX35 LASP1 HSPG2 CDK15 CTIF PCDHGB4 ZNF654 SUFU HMGA2 TRIM66 ZNF618 MARK3 ZNF609 DUSP18 RAP1GDS1 DOP1A ZNF844 ZEB2 CCNYL1 RAB31 DNM1 POMK SPEN ARHGEF12 OAS3 CHAD EPB41L1 CHST11 DOCK1 SCART1 ZEB1 NUFIP2 HCAR1 CIITA EFCAB13 CRIM1 SUN1 NFKB1 FBXO38 TSLIG3B THSD4 TRIM2 EHMT1 IHO1 GOLM2 WDR43 PPME1 CARD14 GLIS2 FAM120A IPO7 ZNF808 DCAF10 PHF2 MINDY2 HS3ST3B1 COL12A1 ROCK2 PDZD9 SOAT1 AFDN COL4A2 GPR75 ZNF594 CEP295 ZNF460 NOTCH1 ZFC3H1 ZNF221 ROS1 TMEM132B RFC3 MAST2 PHF20 SYT14 UBR7 SLC12A2 TMEM164 CEP170 SAMD8 UVRAG RSPH3 CDH13 PLEKHA5 LDLR WNK1 PIKFYVE IPO5 BEND6 BIVM-ERCC5 TMED8 SOX5 AHCYL2 MPHOSPH9 ABCD2 KCNB1 URB2 PTPRQ BSN RASAL2 PGBD4 SLIT2 UVSSA FNDC3A ZNF134 HSDL2 RBM25 TAF4B CCDC136 SHOC2 TTN PDZD8 NME9 LRRK1 ATP7A DCAF17 PCSK5 ZNF318 L3HYPDH RAD54L2 PLCE1 FAM120B B3GLCT ZNF827 DISP1 GATC SCN7A SCD MED13L PRRG1 AKAP9 SZT2 GALNT4 CCDC169 GAPDHS PKP4 KATNIP NUTM2D KCTD16 SACK1G KLF8 GPR135 BRCA2 FLACC1 ZYG11B URB1 RALGPS2 DNM1L SLMAP TSSK4 ARHGEF10 RNF111 PHKB WDR88 HELB PNPLA3 TANC1 DST MTF1 H3-4 RUSC2 POLA1 ASXL2 SNTB2 MBTPS2 BRPF3 MAP3K3 TMTC2 GALNT7 SEC24B CEP350 SWAP70 MYO5B SHROOM4 SH3RF3 PPP2R5E NOMO3 ZC3H12A CAB39 CPED1 HIPK2 ABTB3 MTREX TTC27 TTLL7 PYROXD1 HMGXB3 R3HDM1 PRKDC ZNF432 EIF2AK4 MACF1 KLHL29 SYNE3 BDP1 LRRC3 BDKRB2 SREBF2 ARHGAP44 TG KIF11 FPGT-TNNI3K SLC16A2 MAN2A1 BEND3 KNL1 CD46 HS2ST1 ABI2 SLC30A1 WRN SMC4 TXNDC5 ENC1 KLF7 NCAPD2 TNFRSF1B MTMR9 DYNC2H1 DESI2 GSE1 KIAA1671 IL17RB UHMK1 GAPVD1 IKZF2 CCDC88A SCP2 LRRC8A AGO3 MGAT5 RNF24 STXBP1 ZBTB37 TBC1D31 TAS2R5 PHACTR1 NUDT4 SRCAP ZNF736 GOLGA8O OSBPL9 GGTLC2 HSP90B1 WASF3 BTBD8 RALGAPA1 HACD2 MICAL2 PCDHGA11 SLC30A7 MALT1 ZCCHC2 COL27A1 CAPN5 NLK KAT2B N4BP2 SGMS2 ZFP3 ANKRD61 RAB43 UBR4 XIAP NF2 RPTOR LOC101929937 GLCCI1 DENND2C FOXP4 NSD1 CKAP2L WIPF2 ZNF638 FAT4 TBC1D14 DAPK1 P2RX1 ADAMTSL1 CPS1 PRKACB CEP85 PDE7B SLC39A14 METTL15 CDK14 MDM4 MBD5 PCNT MYO5A PAPLN TRIOBP NEU3 CCDC39 BIVM MED12 GREM1 PCDHGA10 NAV2 IL18BP ASB16 RAG1 LARP1B LARS2 STIM1 NUP107 HMCN1 AOC3 CASC3 ZNF398 NHLRC2 ZNF608 ERBIN ZNF518A ZNF852 ITGA6 ZMYM4 CRACR2A ZKSCAN8 MIB1 FLVCR2 CD2AP PPFIA4 NFIX ABCC10 SMG1 AFF4 FTO CCSER2 SNX29 CERS6 SRRM2 RGL1 FOXO3 GIGYF2 ZNF347 DDI2 PLCL2 CREBRF DNM2 CMTM1 AKAP13 USP20 SOS1 GULP1 GTPBP1 CTDSPL2 KMT2C MT-ND4L SYNE2 CMYA5 CYFIP2 FRRS1 CCAR1 NFAT5 ANKRD26 VCAM1 AFF1 CDIN1 BICC1 UBA1 CHST15 SUZ12 BOD1L1 BTRC FOXN2 ARHGAP42 NCOA3 PCDHGB2 CFAP97 CASP10 HIPK3 ARHGAP32 ZNF841 RPGRIP1L EDEM3 TCF7L2 IL13RA1 ADAT1 SLC2A14 SIK2 ALDH1L2 KIF26B ATF6 MAPKAPK2 GP1BA CTNNA1 CYP19A1 LTB4R2 RBM14-RBM4 DCUN1D4 TGFBR1 NBPF3 DIAPH2 PCDHGB6 RIMKLB SRGAP2C TTC17 CDYL2 SWT1 PBX1 ZNF462 SLC24A1 ATP10D UTRN LMO7 CCDC18 EDA2R TRHDE CCNF NCOA1 PDHX CAMSAP2 SEMA4G OVCH1 AFG2A LEPR LRTOMT NBEA GAB1 ARID3A DMXL2 MED1 BTAF1 PCDHGB5 EDNRA APAF1 ERICH1 NLN INCA1 CRYBG3 STIM2 EIF4G1 RGP1 VPS13B MNMIP1 COL3A1 LTBP1 TCP11L2 PTPRM IGF1R PRTG ERCC6L2 INHBA CNNM4 HACD3 COL8A1 IL17RA IGSF6 CDC73 PLEKHM3 NSUN3 TIPARP DIP2B CBR4 EIF5 AHNAK RIN2 AK4 ZMYND11 OPA1 ARHGAP10 NSF PTPDC1 ARHGAP11B ZFYVE9 KLHL2 ACER2 TTC3 EXOC4 AP2A1 DDR1 ITPR1 CHD9 ZNF493 BAZ2A PEX5L NOMO2 METAP1 TBCD GTF3C4 ADCY7 NRIP1 ZNF382 DOCK5 NIPBL HERC6 ZFP41 FAM149B1 SLC36A1 EVC MAP2 PHC1 ARL13B FCHO2 TNXB LMBRD2 LRCH3 KLHL20 E2F7 HELZ CAPN15 REL ATP2C1 PAPPA PPFIBP1 BIRC6 FARP1 ZNF142 PDE3A FLRT2 ATAD2B CD302 TANC2 PTK2B UST RASA2 FIGN TM9SF2 TEAD1 ROR1 ATP2B4 CRTC3 BCR SAMD4A ERLIN2 ZMYM2 PCDHGB7 AGPAT5 ADAMTS12 PANK3 MOB1A TET2 BICD1 KBTBD7 NHS MRTFB ACSL3 CYP2D6 KRABD2 PLIN1 NICN1 TET3 TMEM135 SCTR MARS2 MGRN1 PLCB1 NOTCH2 ASB7 WDR17 RNPC3 ZNF37A BAZ2B PTGFRN GNG2 BCAS3 COL25A1 FUBP1 ITGA1 PVRIG MCU KIF14 PIAS1 ENTPD5 PLEKHH2 YPEL2 PCDH19 TRIB2 RC3H2 XPOT DNAH1 TRIO AXL

Column: Supplementary_Data1.xlsx-up_regulation-Symbol
Caption: identified, of which 1,074 were upregulated and 451 were downregulated following treatment with WNT10B (**Table SI**)  Supporting Data
Genes (1073): UBE3C CHD2 HSP90B1 FRRS1 STIM1 KIF26B SHROOM4 MGAT5 ARHGEF10 ZNF134 AKAP7 RNF150 DOCK5 DDX46 PRRG1 DLAT CSNK2A3 ZNF717 UBXN2B IRAK3 PCNX1 ZNF638 RBM14-RBM4 UBXN7 ATP8B2 FBXL7 IARS2 ENTPD5 ATP11B DHX35 LAMA2 SACS RAPGEFL1 UBR3 PHF20 NME9 MIB1 TNRC6B LRTOMT ADGRE5 CHD3 WRN ZNF844 TRIM2 EP400 ARL13B AFG2A PGBD4 CLMP PDZD8 LMBRD2 UST FUBP3 SAMD4A CEP295 RIMKLB AMER1 PRKACB DCAF17 ZNF141 UBR4 RBM10 TTN ZBTB37 CERS6 MAN2A1 MEIS1 RBM5 INPP4B FAT4 PCDH19 SOS1 NOMO2 GLIS2 ZFC3H1 XIAP PTBP1 IGF1R AXL DOP1A CYP7B1 MLXIP RASAL2 ADCY7 BCL6 PTPRQ CCDC18 PLCG1 PAPPA CLDN18 TRIB2 ARHGAP32 CCDC136 ERBIN AP4E1 SULT1B1 KIAA1671 ZNF597 FLACC1 MTF1 SPTBN1 METTL15 ZNF318 MT-ND5 GALNT4 GANC CPS1 ZBTB26 ITPR3 ATRX ASB16 ZNF70 SON REV3L DYNLT2 TM9SF2 PCCA GNG2 BRPF3 ERICH1 LMO7 NKTR MZF1 ABTB3 ATAD2B RASSF3 NCOA1 RNF2 USP37 ZNF736 DNAJC5 PCDHGB5 NIPBL KDM1B MLLT10 RORB CTNNA1 TMOD3 GAPDHS ZNF37A RNF125 ACSL3 SPIN1 CHD6 CDK14 RFX7 ZNF142 CLEC16A GOLGA8Q GALNT7 NBEA JAM3 ATP2C1 AKAP11 MSI2 PKP4 PGAM2 ERCC6L2 MYO5A XRN1 PCDHGB4 MBD5 ABCC1 JMY PPFIBP1 ROS1 COL25A1 MAP1B VPS13B UTRN SYNE2 INSRR DYNC2H1 TANC2 NBPF12 CYP2D6 TNFRSF1B NEO1 GOLGA4 SENP2 ASXL2 AP2A1 HIF1A MBNL2 FAT1 FITM2 NUP107 GTF2I WDR44 FARP2 CDC14A CHST11 TBCD ERC1 NFIX DNM1L PEX5L NPAS2 PPP2R5A COL12A1 SOAT1 SPTLC3 NCR3LG1 PTK2B RPGRIP1L PDE4DIP SLC30A1 TREH PAPLN FGFR3 FLVCR2 IKZF2 PSMB7 TTC21B HSD17B12 WWC2 IFT74 SLC24A1 RSPH3 C15orf62 TTC3 CYB5R5 PFKM OR2A1 N4BP2 AHNAK RBP5 SETBP1 RAP1GDS1 FOXP4 ARFIP1 BTAF1 TTF2 ZNF284 PIAS1 HCAR1 IPO11 CYFIP2 NSD1 SLC7A2 WDR43 SH3RF3 MT-ATP8 NFKBIZ ZMYM2 LASP1 RALGAPA1 RNF11 ZNF827 KAT2B POLK SIK2 MMP16 DNM2 TAOK1 JAK2 DIP2A WIPF2 PROSER3 CPED1 RFC3 SLIT2 IL1RAP IL18BP EHBP1 NICN1 CCSER2 KIF14 SLC36A1 WDFY2 MDN1 GAN KRABD2 DCDC2B E2F7 PLCXD3 CAPN15 CASC3 CAMSAP2 CARD14 MRTFB WNK1 SGMS2 PDHX PRTG OPA1 CEP126 RCOR1 FBN1 COL27A1 CFAP126 SUFU ANKRD12 FBXL13 FUBP1 FNDC3B ZNF611 SLC16A2 RNF213 NFIA CEP85 TSSK4 HS3ST3B1 PPP4R2 IHO1 SLFN5 GCNT4 VPS13D ANKRD42 SCD UBAP1 HELB PLAGL2 CRTC3 ZC3HAV1L MED13L LRP1 PPTC7 ATP10D TMEM164 FTO SRRM2 ZMIZ1 ZNF654 PANK3 GPR75 PLEKHA1 TNKS2 ACSS3 SYT1 KDM7A UMAD1 IQGAP3 KCNRG GTPBP1 NUTM2D TMEM132B MEGF8 PLIN1 HSPA4L KCNQ3 WDR88 DAPK1 GATAD2A CHAD RAB40C FBXO48 TNS2 ITGA1 MARS2 TTLL5 MAP3K20 FBXW8 ZNF594 ANO3 SPECC1 RGL1 ANKRD52 ADAMTSL4 ARFGEF2 DISP1 TMEM181 DCAF10 ZNF417 USF3 KIF20B RALGPS2 NCAPD2 ENPP1 PKN2 CREBRF XPOT ALPK1 EFCAB13 TMED8 LRRC8A NLN ITGA2 IL17RB WDFY3 TRIM24 MINDY2 KLHL29 DYNLT4 SWT1 PSD3 FOXL2NB KCNB1 GPHN BBS9 RBMS3 APC BEND6 NFATC2IP PAFAH1B1 AGPAT5 SRGAP2B RBM25 CDC73 ZNF382 RBM12B EPN2 MAGI3 POLR1A GREM1 INSYN2B ZNF432 SAMD8 SRCAP SWAP70 KDM5A HELZ TAS2R5 SNTB2 TAB2 OSMR RHOBTB3 CCNYL1 CDYL2 LUZP1 UVRAG CCDC186 ZMYND11 PCDHGB2 ZNF225 BCR CCDC88A AP2B1 MALT1 INCA1 CTDSPL2 SGIP1 FNIP2 NEU3 CD37 UBR7 EME2 APLP2 TXNDC5 SPATS2 MAGED1 COL5A1 ZNF808 ZEB1 SRGAP1 EDEM3 SCN8A TTC27 ABCC10 FCHO2 VCAM1 PTPDC1 CEP170 KAT6B KIF23 TTC17 CKAP2L ABI2 PLEKHH2 FIGN DOCK11 MXRA5 TSLIG3B MNMIP1 GULP1 ALDH1L2 TIPARP BICD1 RFFL XYLB GLCE ZNF852 PCDHGB7 NFATC3 NLK ZNF765 KCNIP4 RASA2 NR2F2 LEPR SH3BP2 HMCN1 FAM20B BAZ2A PLEKHA5 SP4 AKAP9 GHR BEND3 TNC TRIOBP DICER1 DCUN1D4 CACNA1C DNM1 UBN2 MAPK8IP3 BCAS3 AFF1 KLF8 THSD4 SACK1G CNTLN ADAMTSL1 PALM2AKAP2 PCYT1A FNBP1L UGGT1 CNST SLC9A8 ZBTB16 JARID2 CASP10 ZNF221 UBE4B CSMD2 PTPRF ATF6 FLG GIGYF2 EDNRA CDK15 L3HYPDH SLC39A14 KMT2E KATNIP UVSSA GATC NAV2 RAI1 ADARB1 UBA1 TMTC2 NAV1 USP8 EIF4G1 BTBD8 BBX SPDYE5 POLR3F GP1BA KLHL20 OVCH1 ERCC4 CD302 MSH3 TRHDE ZYG11B DNAJC3 RPS6KB1 AFF4 KMT2C CHST15 ABCC2 NUFIP2 HGSNAT FARP1 MAP2 EIF2AK4 FRAS1 IL13RA1 SUN1 SCTR IPO9 FOXN2 FAM149B1 GGNBP2 GSE1 ZNF841 TIAM2 PHLDB1 LOC101929937 LTBP1 INPP5F TICRR NAA16 CARMIL1 NBPF8 PTGFRN P2RX1 ITGA6 CD46 HERC3 RAD54L2 SGSM2 BMPR1A GPR157 ABCD2 NHS PPFIA1 DUSP18 TCF12 PDZD9 ASB7 NNT PRKCE AK4 BLTP1 PAK2 MACF1 QRSL1 LONP2 CMIP SCP2 KCTD16 MBNL1 R3HDM1 PHKB ERV3-1 HERC1 ZNF454 METAP1 BAZ2B RB1 MED1 TAF1 CCR7 USP20 DIAPH2 WDR17 ITPR1 TRIM56 DNAH11 ADAT1 AKAP13 HSDL2 ZNF426 ANTXR1 POLR2A SEC24B EHMT1 CHD7 PTPRM PRRC2A ADIPOR2 LRCH3 MARK2 DOCK1 PBX1 SMC4 ODR4 TGFBR1 ZNF570 FNDC3A EIF5 PYROXD1 DST HOMER1 STRIP2 TLR6 PRKCA SLFN13 RALGAPB HIPK2 CSRNP3 TNPO1 FBXO38 CCNF NBPF3 UNC5B ARHGAP44 CCDC169 DCAF6 CARF RIMOC1 SAMD15 TCF7L1 ZNF608 ATP9B ARHGAP10 CEP97 IGSF6 CBL EDRF1 GOLM2 FOSB RXRA SYNE3 PLEKHM3 OXR1 NLGN1 CSPP1 LRRC3 CPEB2 URB1 MYLIP EVC NCOA3 PRKDC PPFIA4 PHF7 SYNGAP1 BIRC6 CA5B KLHL2 CLSTN2 PPP2R3A GLS2 ROR1 UNC13B CFAP97 RARA BDKRB2 PDE5A KIF2A ZNF791 GLCCI1 PCSK5 NHLRC2 PHACTR1 SASH1 ZNF41 MSMP MIGA1 TLR4 REL SLC30A7 PDE3A ARHGAP23 RIF1 TMEM154 TET3 MT-ND4L TNKS RABGAP1 KIF27 BOD1L1 APAF1 ZCCHC2 SUZ12 TEAD1 CAPN5 TRAK1 HS2ST1 GSTCD OAS3 PODN TLR3 ZNF292 SNX29 SYT14 ZKSCAN8 SLC30A9 TANC1 PCDHGA11 FAM114A1 TNXB ARID3A KIRREL1 CADM3 AFDN NSUN3 GOLGA8O CCDC39 FLYWCH1 MPHOSPH9 GAB1 SMG1 P2RY1 COL4A2 H3-7 BIVM TRIO EDA2R HSPG2 SOX5 DIP2B ZC3H11A FAM120A YPEL2 MINAR1 SZT2 SORD DMXL2 ATRN PEAK1 CIITA NSF NEK7 PRG4 SLC26A1 PMS1 NUDT4 NOTCH1 KIF11 ANKRD61 TPCN1 AHR HACD3 NR2C2 ANKRD26 ZSCAN23 BICC1 CNNM4 MAPKAPK2 KMT2D SPON1 SRGAP2C H3-4 SLC12A2 MTMR9 EXOC4 GFM1 LDLRAD3 ANKRD50 ARHGAP11B KSR1 BDP1 CYP19A1 MSH6 IMPG1 SEMA3F TBC1D1 PHC1 ABL1 INVS RIN2 ITGA4 TBC1D31 KBTBD7 GTF3C2 ENC1 MINK1 ZC3H12A ARHGAP42 TET2 HACD2 CDIN1 MYSM1 ATM KIF1B CNOT6 ABHD2 NFKB1 ARIH1 BMPR2 LRRK1 ERLIN2 ATP11A URB2 TBC1D15 CHD9 MARK3 MOB1A ITCH CAPZA1 CROCC2 SCART1 VCAN ABAT LCOR ZNF460 ATP7A PCDHGB6 PNPLA3 KNL1 INHBA SPEN CCAR1 SLC30A4 AKAP12 FMNL2 ZFP3 SLC71A2 CMYA5 SCN7A MSRB3 EEA1 ACER2 ZNF518A PCNT CRACR2A ITGB3 DLG3 SF3B3 ZNF347 MCU DAAM2 ZFYVE9 ROCK2 SNED1 DENND2C GGTLC2 IPO5 SENP6 CMTM1 POMK STIM2 PLCE1 ATP6V0A1 ZNF618 CEP350 PPP2R5E ZEB2 MATR3 CFLAR B3GLCT GPC6 KAT6A RGP1 SLC8A1 ZNF699 POLA1 MED12 SPIDR PIKFYVE LTB4R2 FPGT-TNNI3K LDLR PPM1L AGO2 TAF4B ATP2B4 DDHD2 RADX PPME1 PDE7B COL3A1 CD2AP GTF3C4 FAM120B STXBP1 FLRT2 BSN UGCG DDI2 MTR KIAA0586 AGO3 ZBED6 TCP11L2 IPO7 VEZT RUSC2 DDR1 IFT56 NOMO3 SLAMF8 IL17RA MLLT6 MICAL2 SLC2A14 LARP1B GAPVD1 GALNT10 BIVM-ERCC5 ARHGEF12 ZSWIM6 KLF7 RHOT1 DZIP3 EBLN2 COL18A1 TRIM66 CAB39 PTAR1 RNPC3 NRIP1 EPB41L1 VPS13A RAB31 USP25 TPCN2 COG6 UHMK1 MYO5B PDXDC1 DNAH1 MAST2 HIPK3 MON2 MTREX FOXK2 PVRIG SLMAP ANKRD36 GPATCH2L TBC1D14 CLCN5 PLCD4 NF2 TCF7L2 PLCB1 CTIF ZNF778 TRAPPC10 HERC6 ZMYM4 RAB43 SPAG17 ZNF609 CBR4 RNF111 MAPK14 SLC30A6 ATG16L1 UBIAD1 RPTOR COL8A1 PHF8 PCDHGB3 ARID2 MBTPS2 MAP3K3 GPR135 ZNF462 TG PVR AHCYL2 BTRC TMEM135 DESI2 RAG1 UHRF1 OSBPL9 TTBK2 ARHGAP5 IGF2R SEMA4G SPATA31H1 HIVEP2 MDM4 MGRN1 MPDZ CRIM1 SREBF2 ZFHX4 PLCL2 NOTCH2 XPO4 BRCA2 EGFR PTPRG GUCY1A2 RNF24 PHF2 TMEM167B ID4 CDKAL1 HAS2 NFAT5 MGA ZBED3 ZNF484 ZFP41 ADAMTS12 AOC3 HMGA2 CEMIP SIMC1 CDH13 SHOC2 LARS2 SARM1 CUX1 RCAN3 VMAC RNF169 TTLL7 RC3H2 ZNF398 EIF2AK2 FOXO3 ZNF493 CRYBG3 NPIPB4 WASF3 ARID1B BMP2K PCDHGA10 ZNF623 HMGXB3 PRRC2B
